Source: Rummagene, which extracts columns of genes from supplementary tables. Genes are given as human symbols even where the study used another organism, and not in the table's order.

Genes (18): MBL2, F13B, SERPINE1, LRP1, CD9, VWF, PF4, MMP2, C1S, ITGB3, PROS1, GP1BA, ANG, F2, PLEK, FN1, MMP9, CPB2
Column: v1.xml-1-Unnamed_0

Genes (5): NDUFS1, MKI67, PCNA, CXCL8, TFAM
Column: eh5c00833_si_001.pdf-3-Symbol

Paper: PMC13595392
